Paper: PMC5168824
Source: Rummagene, which extracts columns of genes from supplementary tables. Genes are given as human symbols even where the study used another organism, and not in the table's order.

Column: yjbm_89_4_441.nxml--Unnamed_0
Caption: SkM to heart of > 5 but absolute SkM RPKM values of < 50 (**Table 2**)  Expression Levels and Summary of Enhancer and Promoter Epigenetics for 14 Genes Preferentially Expressed in Skeletal Muscle and MyoblastsGene symbolCAP2TNNI1CHRNA1HOXC10SGCAASB5IP6K3CHRNDPITX2SIM1PRKAG3CDH15cMYOD1MYF5
Genes (14): ASB5 CAP2 CDH15 CHRNA1 CHRND HOXC10 IP6K3 MYF5 MYOD1 PITX2 PRKAG3 SGCA SIM1 TNNI1
